Paper: PMC12891319
Gene lists read by software from the paper's tables and supplementary files (Rummagene). Names were converted to human gene symbols, whatever the organism studied; row order is not kept.

Column: 12672_2026_4427_MOESM2_ESM.xlsx-Sheet1-Unnamed_2
Genes (153): NFS1, FAR2, HMGCS2, STAT5A, ELOVL7, GLRX3, CHST3, MICAL2, ABHD14B, SLC7A11, PPT1, SLC38A7, SLC1A1, ACAT1, CSGALNACT1, PDHA1, NFU1, ABCD1, CIAPIN1, GLRX5, ST3GAL4, ISCA1, HSPA9, PPCS, CHST14, PDK2, NUBP2, XYLT2, ELOVL2, ACOT9, AKR1A1, SLC1A2, PDHX, ACSL4, ENPP1, ISCA2, GPC1, BPNT1, ELOVL3, HLCS, B3GALT6, BLMH, HACD2, METTL16, SMS, SUCLG1, BTD, EXTL3, ARSG, HSD17B12, ACOT4, NUBPL, GCLC, TCF7L2, NUDT19, UGDH, SULT2B1, CIAO2B, SUCLA2, ST3GAL6, ENOPH1, ACLY, EXTL2, B3GAT3, ST3GAL1, MAT1A, TPST2, CHST1, ADI1, GLCE, CHPF2, SPOCK2, TDO2, MTHFD1, FITM2, NDUFAB1, DLST, CIAO2A, TSTD1, SULT1C4, ACOT8, TM9SF2, MAT2B, CTNNB1, CSGALNACT2, MCCC1, SLC25A10, ELOVL1, SLC7A5, GCDH, SLC25A19, IDUA, SLC43A2, GGT7, CIAO1, CHST7, FMO1, ANGPT1, CHST2, ACOT7, OXSM, SQOR, STAT5B, CHST11, HS6ST3, B3GNT3, GAL3ST4, NDOR1, CIAO3, BOLA3, MICAL1, SLC1A4, SLC3A2, ACSS1, GNS, GPAT4, HYAL1, SP1, B4GAT1, CHST15, ACSL5, CHST8, NDNF, SLC19A2, NUBP1, ISCU, DLD, ICMT, TECR, UST, TPST1, HMGCS1, DGAT2, NDST1, MFSD12, AHCY, PDHB, MVD, BOLA1, B4GALT4, MSRA, DSE, ETHE1, DSEL, BGN, HS6ST1, PMVK, ACOT2, XYLT1, GLB1, GCLM, CHPF, MTRR

Column: 12672_2026_4427_MOESM3_ESM.xlsx-Sheet1-Sulfur_metabolism-related_genes
Genes (5): ABCB7, CTNNB1, PXYLP1, SP1, TCF7L2

Column: 12672_2026_4427_MOESM3_ESM.xlsx-Sheet1-Unnamed_1
Genes (13): TCF7L2, BHMT, SNCA, PDK2, CTNNB1, PDK4, ABCB7, PXYLP1, PDK3, SLC7A11, SP1, TM9SF2, PDK1

Column: 12672_2026_4427_MOESM3_ESM.xlsx-Sheet1-Unnamed_2
Genes (13): SLC1A1, SLC1A2, SLC7A9, CTNS, SLC43A2, SLC38A7, SLC7A13, SLC7A5, SLC7A11, MFSD12, SLC1A4, SLC3A2, SLC3A1

Column: 12672_2026_4427_MOESM3_ESM.xlsx-Sheet1-Unnamed_3
Genes (315): TECR, ACOT12, ACACA, SUCLA2, NUDT19, ST3GAL2, CHST9, SLC19A2, SNCA, HSCB, HEXB, ST3GAL1, MCEE, SUOX, THTPA, MAT2B, PAX8, NDNF, HYAL4, ICMT, MRI1, ACSM5, ELOVL1, STAT5B, ACOT8, XDH, OGDH, ACSF2, CHST12, CHST5, HGSNAT, PAPSS2, CPS1, GLB1, LOC102724560, SULT1C4, ST3GAL3, CHST13, SLC27A2, MVD, ACACB, ENPP1, BAAT, BTD, NUDT8, AASS, MAT1A, CHST14, GPC1, B3GNT4, ACOT2, LIAS, TPST2, SULT1B1, FMO3, ACSL5, ISCA2, UST, GGTLC3, MMUT, HS3ST5, PHGDH, NOX4, GCDH, EXT2, ETHE1, ELOVL3, NUDT7, NDOR1, HEXA, BOLA2, HS3ST6, TPST1, ACP3, PDHA2, BLMH, HPSE, SLC10A7, CHPF2, DCN, PDK2, MCCC1, FDX2, ACSS1, SLC25A10, DSEL, AKR1A1, HSD17B12, ACSL1, AADAT, CHST15, MMS19, SLC25A1, GCLC, LYRM4, SUCLG1, HMGCS2, LPO, CHSY3, BOLA2B, SLC19A3, SULT4A1, HTD2, GGTLC2, HS3ST2, CHST6, GSTA1, XYLT2, MICAL1, PPCS, GSTP1, B3GAT3, SULT1A1, HMGCS1, CHST8, ACOT9, AMD1, CHPF, GLCE, CIAPIN1, B4GAT1, SULT1A3, MTRR, SLC25A19, PDHX, EGFLAM, SULT1A4, CTNNB1, NFU1, ELOVL2, ELOVL7, METTL16, APIP, ACLY, TCF7L2, MTHFD2L, CBS, PIPOX, SULT2B1, DPEP2, B3GNT7, ST3GAL4, GUSB, GLYAT, CTH, BGN, NDST2, GLRX5, PPT1, ACSF3, SLC7A11, ACSL6, MTR, GHR, HYAL1, ACOT4, GLRX3, TDO2, GSTM1, MSRA, GPAT4, ACOT7, ELOVL5, NFS1, FXN, SP1, ELOVL4, PPT2, SULT1A2, GGTA1, NDST1, DLST, AHCYL2, CHST7, SGSH, PMVK, ABCD1, HSPA9, CIAO3, BPNT1, GGT5, ST3GAL6, NAGLU, ABCB7, NUBP2, ACSM4, ACSL4, AHCYL1, XYLT1, MPST, CSAD, HLCS, EXTL3, MTHFR, TPK1, ACSL3, PAPSS1, CHSY1, ACOT6, MVK, SULT2A1, CIAO2A, HS3ST4, GGTLC1, PDK4, HS3ST3B1, BOLA1, GGT7, B3GNT3, NDST3, EXTL1, MLYCD, ACSBG1, EDNRB, ACAT1, MICAL2, SULT6B1, IDS, ACOT1, AGXT, ACSM2A, FMO1, NUBP1, ENOPH1, NDUFAB1, TSTD1, TKTL1, B3GNT2, AHCY, DPEP1, ADI1, SPOCK3, BOLA3, EDNRA, SMS, B4GALT4, SLC35D2, SULT1C2, GGT1, CHST3, HS6ST3, HS3ST3A1, HS6ST1, CIAO2B, GCLM, ANGPT1, DIP2A, ACSM1, IDUA, MAT2A, NUBPL, SULT1C3, SUCLG2, CHST1, GAL3ST3, GPAM, HS3ST1, MTHFD1, CDO1, FAR1, ARSG, HACD2, CHST4, EXTL2, GNS, CSGALNACT1, HSD17B4, BHMT2, DGAT1, ACSM6, PDHB, CIAO1, ISCA1, CSGALNACT2, MTAP, DLD, HACD1, B3GALT6, ABHD14B, CHST11, STAT5A, ACSM2B, BHMT, HS2ST1, GAL3ST4, NDST4, BPNT2, PDHA1, ELOVL6, ACSM3, PDK3, DLAT, FITM2, GGT6, PXYLP1, DSE, ACSBG2, GNMT, IBA57, PDK1, HS6ST2, SPOCK2, CHST2, TM9SF2, UGDH, FAR2, SULT1E1, ISCU, ACSS2, SQOR, OXSM, TST, EXT1, THEM5, DGAT2
